Source: Rummagene, which extracts columns of genes from supplementary tables. Genes are given as human symbols even where the study used another organism, and not in the table's order.

Genes (15): KCNAB1 AKR1C2 AKR1C1 AKR1B15 AKR7A3 KCNAB2 AKR1B10 AKR1C4 AKR7A2 AKR1C3 AKR1E2 KCNAB3 AKR1A1 AKR1D1 AKR1B1
Column: v1.xml-Table_1-Gene

Paper: PMC3758225
